Paper: PMC12398211
Gene lists read by software from the paper's tables and supplementary files (Rummagene). Names were converted to human gene symbols, whatever the organism studied; row order is not kept.

Column: mmc1.docx-0-ensembl; mmc1.docx-0-Gene
Genes (38): SPTAN1, KRT10, NCOR1, LIPT2, PARP4, SAMD9, EXOC4, SLC7A8, SNRPB, PABPN1, SP1, ITPR2, B4GALT4, MMP14, TDRKH, GPR15, ANAPC15, RABL3, EIF3F, GPR18, SLC25A34, VPS35, NPIPB13, PSMB4, ZBTB38, MRPL55, APOE, UQCRFS1, LPAR6, EIF4B, MICAL3, SAMD12, IDH3B, IL6R, MMP24OS, MLF2, DOCK8, SRSF9

Column: mmc1.docx-8-ensembl
Genes (64): ERMN, RAB12, LUC7L, CERS5, HPCAL4, HABP4, DHCR24, LDLR, ABCC1, POGLUT3, SLC67A1, MYSM1, PKN3, SGTB, FBLN7, FAABTP, ODR4, RGPD3, ARK2N, GARIN1A, SEC22A, CD84, ZNF212, TPM2, ZNF700, NPIPB13, PYROXD2, C1QTNF3, CD164, SOCS4, DISP1, SMIM12, RNPC3, SPG11, CENATAC, CPT1A, SCD, ZNF638, MACO1, HSPBAP1, PPP2R2A, FBXL17, RINT1, LAPTM4B, ETS1, TPO, SRSF4, DUSP18, DCUN1D2, BIRC3, ABHD11, ECE1, DYNC1LI2, CYTH4, CHD4, PIGL, YWHAE, CDKN1B, ACO2, NFE2L1, INPP4B, LY6G5B, ANAPC7, PKP2

Column: mmc1.docx-8-Gene
Genes (65): ZNF700, SLC67A1, ASB3, ZNF212, YWHAE, CPT1A, MYSM1, MACO1, ANAPC7, CENATAC, SPG11, DCUN1D2, FAABTP, PKP2, HABP4, SMIM12, TPO, ARK2N, CD84, DUSP18, CD164, SRSF4, DHCR24, HPCAL4, CERS5, CDKN1B, RGPD3, ABCC1, TPM2, FBLN7, RINT1, ODR4, ECE1, SEC22A, LY6G5B, ABHD11, HSPBAP1, LDLR, INPP4B, FBXL17, DYNC1LI2, ACO2, C1QTNF3, LAPTM4B, PYROXD2, RAB12, SOCS4, PPP2R2A, PIGL, BIRC3, PKN3, CHD4, CYTH4, NFE2L1, ZNF638, DISP1, GARIN1A, SGTB, POGLUT3, ETS1, NPIPB13, SCD, LUC7L, ERMN, RNPC3

Column: mmc1.docx-10-ensembl
Genes (404): ATP11B, RPL37A, AIDA, HRAS, WASHC3, NDUFS5, AGER, WDR82, NIBAN1, MRPL28, RPL8, BIRC6, PPCS, MLLT6, ZDHHC20, SYNE2, KCTD20, RPL27, LTO1, GPATCH8, PLEKHM3, SEC23A, BRD10, ZBED4, NDUFS6, PANK3, HNRNPUL1, SH2B3, PRKAR2A, CBL, ATXN1L, MAP4, PPP1R35, SNTB2, PTBP2, CDC50A, EPC2, BICRAL, DDOST, ATP5ME, RPS19, GOLM2, EEF1D, B4GALT1, MAPK1, PTDSS2, RPS15A, PLEKHA3, LLGL1, TSHZ1, ZBTB38, LPIN2, ETS1, RDX, QKI, RPL24, MRPS34, DEK, MYCBP2, SMG1, LRATD2, INPP4B, GNG2, ZNF212, HEG1, PHLPP2, BMPR2, PLEKHA5, FHIP2A, RAPGEF1, ZMYM6, IL2RB, YWHAQ, ARFGEF2, ATP6V0A1, SEL1L3, TOM1, BOD1L1, THUMPD2, C4orf50, NFATC2, ERAP1, MRPL11, KCNK6, RPS27A, ASXL2, KTN1, BICD2, SEPTIN7, PYM1, RPL35A, MRPL4, STAT3, SCAF11, RPL26, TBC1D5, KLC1, ELP5, VEZF1, TKT, RUNX3, RPL27A, MICAL3, ITPR2, SIPA1L1, GALNT10, SLK, CD160, KIF1B, TNKS2, MICA, VGLL4, SURF1, API5, SSH1, SCYL2, RPLP1, PLCXD2, NDRG1, ERBIN, CDYL2, PTPRC, PPP1R16B, MED13L, FASN, NDUFB5, SNX6, STXBP5, COMMD6, PCGF5, JMJD7-PLA2G4B, KIF21B, PRKCH, CDK19, NUDT2, ZBTB39, ANO6, GPA33, RPL23, TAB2, FBXO5, NUDT1, LSM7, MSANTD2, PMF1, ARHGAP35, LRBA, PDPK1, GDPD3, ARAP2, MTDH, ZNF106, GABBR1, L3MBTL3, MBD3, RGP1, EIF5B, PDZD8, HIPK3, SPEN, KMT2C, WDR26, CDKN1B, LUC7L, F2R, PROCA1, ZNRF2, TRAPPC10, INCENP, BSDC1, ZNF318, SGTB, VPS13D, NSA2, FAAH, RPS12, MARCHF8, PIP4K2A, RPL37, MRPL27, UTRN, KLF13, CSTB, RASSF5, AHNAK, BRPF3, IKZF1, HIGD2A, SELENOM, CHD4, ATP13A3, FAM193B, ZNF664, ARHGEF3, CERS5, CRKL, GFOD1, SLC4A4, COPS9, SOCS7, BAZ2A, CCDC28A, TCF20, FOXO3, MED1, CAB39, LAMTOR4, PRR12, FAM168A, PBRM1, PRPF3, BRI3, SERPINB6, RPL21, ENPP4, HIPK1, TACC1, OTUD4, TPM2, SP140L, REST, COX7C, FBXO41, RPS24, AKAP11, HYCC1, NEK6, SON, SETBP1, MRPS6, RAB12, SIRT3, CLIP1, FYCO1, JAK1, SORL1, RB1, SNX4, CPT1A, INPP4A, DCTN1, LRIG1, NCOA5, UBA52, TOMM7, MAF, USF1, LYST, TBC1D2, WASF2, ZNF638, KLHL11, TOX, ANKS3, SLC29A2, RTL6, GPX4, RPL38, MIDEAS, ZNF700, RABEPK, YJU2B, VCPIP1, MFHAS1, C1orf35, WIPF1, SLC7A1, RPL41, CENATAC, SEC24D, FOXN3, ITGB1, PLCL2, HACD2, NBPF26, ETFB, UBN1, EXOC5, CFAP97, KLRG1, ACTR2, DPH7, COX4I1, MYSM1, RNPC3, AIF1, MDFIC, NCOR2, TPR, GPHRB, LPP, LATS2, RPL36, WNK1, MYH9, ZDHHC18, SRA1, BDP1, MYO5A, ZBTB2, HABP4, CWF19L1, HIVEP2, ASCC3, EDC4, UQCRB, RNF6, MRPL41, VPS13C, SECISBP2L, MEX3C, ABCC1, RPL34, RNF38, CPD, STYXL1, MITD1, HERC2, PTGDS, EXTL3, NCOA1, PIK3AP1, NDUFA3, GSK3B, TFDP2, DGUOK, MRPL9, ATP8A1, LUC7L2, DOCK2, NDUFB2, FTL, PJA2, CCDC77, SEC24A, PHF2, KMT2D, NEDD9, SSR1, ATP2B4, ARRDC1, LUZP1, ACAP2, MYO1D, CD84, NCOA6, TMX4, GINM1, NSD1, DOCK9, RPS20, KLF12, PHACTR2, PIK3R1, MANBA, FBXO34, RNF145, EIF4A1, ARID5B, AFF1, RAPGEF2, RPL23A, KHNYN, DNAJC4, COX6B1, NOTCH2, SYNE3, ACLY, ATP5MC2, UBE2G1, CHUK, XPOT, EPB41, AKAP13, PDGFD, ARL16, MFSD6, ATP5F1E, SMIM7, ZNHIT1, MAPRE2, NOMO2, TMSB10, PAK1, CARS2, DNAJC30, ATP5MJ, SUSD6, RPL35, NACA, OSGEP, EP300, RTF1, SP3, STRN, BLTP1, SMARCC1, DMWD, IGF2R, RPLP2, RPAP3, USF3, RARS1, INPP5D

Column: mmc1.docx-10-Gene
Genes (404): AGER, SMARCC1, CSTB, RPS19, COX6B1, ATP8A1, MRPL4, RPL37, SELENOM, PLCXD2, ARID5B, SNX4, ZDHHC20, HERC2, RPL37A, LATS2, SCAF11, HACD2, ERBIN, MTDH, TSHZ1, RPL41, NOTCH2, LRIG1, EIF5B, MFSD6, MLLT6, CDKN1B, DNAJC4, SORL1, UBE2G1, KCNK6, VGLL4, GFOD1, CWF19L1, THUMPD2, FAM174C, PDZD8, PHLPP2, ATP5MJ, DCTN1, NDUFB5, ARAP2, F2R, MRPS6, BLTP1, RPL27, SETBP1, RPL38, KMT2C, SURF1, LUZP1, ASCC3, ATP5ME, INPP4B, MRPL9, SEC23A, ARHGAP35, ACTR2, MAPK1, MANBA, BDP1, FAAH, MYH9, RPL35A, BRI3, YJU2B, COX4I1, ARHGEF3, SLC4A4, NIBAN1, DOCK2, RPL8, RABEPK, SMG1, CD160, PDGFD, COMMD6, MRPL27, ZDHHC18, PTDSS2, NBPF26, TBC1D5, NCOA6, MDFIC, PIK3AP1, STAT3, EDC4, PTBP2, GABBR1, TAB2, EEF1D, RPS24, GNG2, YWHAQ, MICA, STXBP5, WIPF1, RAPGEF2, RAB12, RAPGEF1, RB1, PMF1, NDUFB2, FOXO3, OSGEP, RUNX3, SIRT3, ZNRF2, C1orf35, MSANTD2, TNKS2, PPP1R35, C4orf50, DGUOK, WDR82, HRAS, BRD10, RPL27A, HIPK1, ATP11B, MEX3C, NCOA5, SMIM7, PCGF5, DMWD, CARS2, HABP4, KLF12, HIGD2A, FTL, FOXN3, PJA2, TCF20, ARRDC1, KLRG1, GALNT10, ZNF638, CBL, FBXO34, PLCL2, NDUFS6, FBXO5, MARCHF8, RPS12, FBXO41, PAK1, LPP, AIDA, UQCRB, FAM168A, HIVEP2, TMSB10, TPR, EXOC5, ATP5MC2, KIF21B, TMX4, ZNF664, JAK1, PPP1R16B, MRPL41, API5, NUDT2, PLEKHM3, BICD2, CHUK, ACAP2, GINM1, RPL21, PLEKHA3, KHNYN, NSA2, MITD1, PIP4K2A, MRPS34, CERS5, SPEN, SLC29A2, SEL1L3, PPCS, VCPIP1, QKI, NFATC2, SNTB2, TFDP2, BOD1L1, ANO6, COX7C, CFAP97, TPM2, ITPR2, ATP5F1E, TOM1, ACLY, VPS13C, TACC1, HYCC1, VPS13D, ITGB1, OTUD4, SNX6, B4GALT1, INCENP, CHD4, MRPL28, RPL23A, L3MBTL3, RPLP1, KMT2D, RPL24, PIK3R1, WDR26, ARFGEF2, PHF2, GPA33, AIF1, RNPC3, ZBTB38, EXTL3, TOX, DPH7, IGF2R, ZNF318, ABCC1, RGP1, ZBTB39, SLC7A1, NCOA1, LRATD2, RPL36, LYST, GDPD3, SUSD6, NOMO2, CDK19, KIF1B, NEK6, KLC1, NDUFS5, IL2RB, NCOR2, SEC24D, ETFB, TRAPPC10, SGTB, WNK1, USF1, STRN, CRKL, LTO1, WASHC3, DOCK9, RPS15A, CAB39, EIF4A1, SLK, PYM1, GOLM2, SYNE3, HEG1, TKT, AFF1, UBA52, MAF, EP300, DDOST, UTRN, RNF145, LAMTOR4, KLF13, VEZF1, ATP2B4, HIPK3, RPAP3, SRA1, WASF2, BAZ2A, LLGL1, SP140L, SECISBP2L, LPIN2, MAPRE2, GPHRB, ZNF700, BMPR2, FYCO1, STYXL1, HNRNPUL1, UBN1, SEPTIN7, MAP4, JMJD7-PLA2G4B, MICAL3, PANK3, BIRC6, SSR1, MYCBP2, EPB41, CD84, MED13L, INPP4A, KCTD20, XPOT, ENPP4, PROCA1, ZMYM6, CDC50A, RPS27A, LSM7, ZBED4, USF3, KTN1, MYO5A, SEC24A, LUC7L2, BSDC1, SOCS7, PBRM1, SH2B3, NSD1, ZNHIT1, LRBA, DEK, SYNE2, ATP13A3, MYO1D, CPD, EPC2, CCDC28A, GPATCH8, ATP6V0A1, MBD3, MRPL11, AKAP11, CENATAC, PHACTR2, DNAJC30, IKZF1, RPLP2, ERAP1, RTF1, PRKCH, RNF38, SP3, MED1, RPS20, RPL35, TBC1D2, ELP5, SIPA1L1, AKAP13, RPL26, FAM193B, ARL16, BICRAL, PDPK1, PLEKHA5, ZNF212, PRPF3, SON, RASSF5, GSK3B, SERPINB6, RARS1, FHIP2A, CLIP1, COPS9, KLHL11, SSH1, CCDC77, PRR12, BRPF3, SCYL2, CDYL2, ZNF106, INPP5D, PTPRC, NACA, LUC7L, GPX4, PTGDS, RPL34, FASN, ZBTB2, RDX, RNF6, MFHAS1, ATXN1L, MIDEAS, ETS1, AHNAK, TOMM7, ANKS3, NEDD9, MYSM1, ASXL2, NUDT1, RPL23, NDUFA3, RTL6, NDRG1, REST, CPT1A
